Paper: PMC8386835
Source: Rummagene, which extracts columns of genes from supplementary tables. Genes are given as human symbols even where the study used another organism, and not in the table's order.

Column: pgen.1009753.s014.docx-0-Table_S1_27_candidate_proteins_unique_peptides_2_interact_with_MTL5_identified_by_mass_spectrometry
Caption: putative candidate MTL5 interacting proteins which contain at least 3 unique peptides were identified (**S1 Table**)  27 candidate proteins (unique peptides >2) interact with MTL5 identified by mass spectrometry.(DOCX)  Click here for additional data file
Genes (25): AKAP3, CEP72, DDX3X, DNAH8, DNAJA4, ERLIN2, FYCO1, HSP90AA1, LIN37, LIN52, LIN9, MEIOC, MOV10L1, MYBL1, NPM1, RBBP4, SETX, STK31, SYCP1, TDRD1, TDRD6, TDRD9, USP34, YTHDC2, ZMYM4
